Paper: PMC11323796
Source: Rummagene, which extracts columns of genes from supplementary tables. Genes are given as human symbols even where the study used another organism, and not in the table's order.

Column: mbio.01445-24-s0001.xlsx-8AdditionalTargetsTestRuns-Gene
Genes (8): KIF18B, EPB41L2, SVIL, PSMC2, MAP1B, SREK1, PPIG, AHNAK2

Column: mbio.01445-24-s0003.xlsx-ScreenA_Infection__Log2FC-target; mbio.01445-24-s0003.xlsx-ScreenA_Z_scoring-Target; mbio.01445-24-s0003.xlsx-ScreenB_Infection__Log2FCs-Unnamed_0; mbio.01445-24-s0003.xlsx-ScreenB_Z-scoring-target; mbio.01445-24-s0003.xlsx-CellViability-target; and 3 more
Genes (89): DVL1, KPNB1, DDX3Y, PCBP1, RBM27, FLNB, DST, UBAP2L, TRIO, DNAJB1, LASP1, CNOT12, IK, RANGAP1, CLIP1, SYNCRIP, SORBS2, DDX17, TJP2, KIF18B, UBAP2, TAGLN, CTTN, ERBIN, NECTIN1, RGPD2, RBMXL1, PUM1, CHAMP1, ZYX, NPM1, SNW1, SREK1, BICD2, ZC3HAV1, CALD1, JPT1, DDX5, EPPK1, DHX29, PRRC2B, DDX3X, PSMC2, G3BP1, TNRC6B, MAPRE1, NONO, NACA, EPB41L2, PSPC1, RBMX, RGPD4, HCFC1, NR3C1, SVIL, PPP1R13L, WASHC2C, SF1, DCTN2, RGPD3, EIF4G2, CDR2, S100A6, TLN1, TAGLN2, DVL3, EVPL, PALLD, RAN, PPIG, KRT18, WASHC5, ANKHD1, PDLIM5, HDLBP, FLNC, PRDX6, RGPD8, RGPD5, MAP1B, DVL2, U2AF2, PDLIM7, ANKRD17, FUS, EIF4B, MAP4, DAB2, TJP1

Column: mbio.01445-24-s0003.xlsx-sgRNA_crRNA_Library-Unnamed_4
Genes (92): TLN1, WASHC2C, MAPRE1, PPP1R13L, ERBIN, IK, JPT1, TAGLN2, PDLIM7, PALLD, EPPK1, ANKRD17, ANKHD1, WASHC5, G3BP1, RBMX, RGPD8, RGPD2, FUS, DCTN2, SYNCRIP, NACA, CHAMP1, TAGLN, TJP1, FLNB, DST, BICD2, U2AF2, EIF4G2, SORBS2, RGPD1, HCFC1, KPNB1, LASP1, S100A6, CALD1, RANGAP1, DDX3X, EIF4B, PSMC2, DVL1, NECTIN1, DDX17, DDX5, UBAP2L, UBAP2, SNW1, KIF18B, NPM1, DAB2, TJP2, PUM1, DNAJB1, CNOT12, RBMXL1, SVIL, HDLBP, TNRC6B, RBM27, RGPD5, DHX29, MAP1B, RGPD4, PPIG, NR3C1, TRIO, DVL2, FLNC, RAN, NONO, KRT18, MAP4, AHNAK, CDR2, SF1, EPB41L2, PDLIM5, PRRC2B, PRDX6, CTTN, PCBP1, SREK1, AHNAK2, RGPD3, PSPC1, ZC3HAV1, ZYX, CLIP1, DVL3, DDX3Y, EVPL
